Paper: PMC5726789
Source: Rummagene, which extracts columns of genes from supplementary tables. Genes are given as human symbols even where the study used another organism, and not in the table's order.

Column: v1.xml-Table_1-Polymorphism
Genes (5): MMP12, MMP9, MMP8, MMP2, MMP3
